Paper: PMC5970039
Gene lists read by software from the paper's tables and supplementary files (Rummagene). Names were converted to human gene symbols, whatever the organism studied; row order is not kept.

Column: v1.xml-Table_3-Gene
Genes (24): AHSG APCS APOA2 APOA4 AZGP1 C3 C5 CFH CLU CP F10 F12 GC GPLD1 GSN HPX ITIH1 ITIH2 KLKB1 KNG1 RBP4 SERPINA4 SERPIND1 TF
